Paper: PMC7692236
Source: Rummagene, which extracts columns of genes from supplementary tables. Genes are given as human symbols even where the study used another organism, and not in the table's order.

Column: cancers-12-03225.nxml--Target
Caption: followed by non-genetic targets and immunotherapy. These approvals and their indications are listed in **Table 1**  Recently approved therapies in acute myeloid leukemiaFLT3IDH2Liposomal Daunorubicin, CytarabineCD33IDH1FLT3-ITD, FLT3- TKDBCL2Smoothened (SMO) receptorDNA methyltransferase
Genes (5): IDH2, IDH1, FLT3, CD33, BCL2
